Source: Rummagene, which extracts columns of genes from supplementary tables. Genes are given as human symbols even where the study used another organism, and not in the table's order.

Genes (22): CPNE7 KCNJ16 HKDC1 TNFRSF17 SLAMF1 CA12 ZNRF1 PVALB C19orf81 SOD3 CD8A CCR9 TFDP2 BMF FGF9 TNFSF8 AKR1C3 DDIT4 CRTAC1 SMTNL2 SSU72L3 PXDNL
Column: main.nxml-Table_E5-Gene_name

Paper: PMC12230484
